Paper: PMC6056647
Source: Rummagene, which extracts columns of genes from supplementary tables. Genes are given as human symbols even where the study used another organism, and not in the table's order.

Column: Table_11.XLSX-Sheet1-TABLE_S11_Information_for_all_the_genes_identified_by_the_univariate_Cox_regression_analysis; Table_4.XLSX-Sheet1-TABLE_S4_Information_for_the_268_overlapping_DEGs
Caption: < 0.05 were identified by the univariate Cox proportional hazards regression model (Supplementary Table **11**)  Click here for additional data file
Genes (267): AADAC, ACADL, ACER2, ADH1C, ADH7, ADHFE1, ADRB2, ADTRP, AGT, AKR1B10, AKR1B15, AKR1C1, AKR7A3, ALDH3A1, ALDH6A1, ALDOB, AMPD1, ANLN, ANXA10, APOBEC2, APOE, AQP4, ASPM, ASPN, ATP4A, ATP4B, B3GAT1, B3GNT6, BCAS1, BGN, BHLHA15, C16orf89, C6orf58, CA2, CAPN13, CAPN9, CCKAR, CCKBR, CCL18, CCNB1, CCNB2, CDH11, CDH3, CDK1, CDKN3, CEACAM6, CEMIP, CENPF, CEP55, CHGA, CHI3L1, CKB, CKM, CKMT2, CKS2, CLDN1, CLDN2, CLEC5A, CLIC6, COL10A1, COL11A1, COL12A1, COL1A1, COL1A2, COL3A1, COL4A1, COL5A2, COL8A1, COMP, CPB1, CPXM1, CST1, CST2, CTHRC1, CTSE, CWH43, CXCL1, CXCL10, CXCL17, CXCL8, CXCL9, CYP2C18, CYP2C19, CYP2C9, DLGAP5, DPT, DTL, DUOX1, ECT2, ENTREP1, EPN3, ESM1, ESRRG, ETNPPL, ETV4, F2RL2, FAM3B, FAP, FAR2, FBP2, FCGBP, FKBP10, FMO5, FNDC1, FUT9, GATA5, GCNT4, GHRL, GKN1, GKN2, GPER1, GPR155, GPRC5A, GRIA4, GSTA1, GSTA3, GUCA2B, HDC, HOMER2, HOXA10, HOXA13, HOXB9, HOXC10, HOXC6, HPGD, IFITM1, IGF2BP3, INHBA, IRX3, ITGBL1, JCHAIN, KCNE2, KCNJ13, KCNJ15, KCNJ16, KIF14, KIF20A, KIF4A, KLF4, KLK11, KLK6, KRT20, KRT23, LAIR2, LDHD, LIF, LIFR, LIPF, LIPG, LOX, LTF, LY6E, MAGEA6, MAL, MAMDC2, MAOA, MAP7D2, MFAP2, MMP1, MMP11, MMP12, MMP3, MMP7, MSLN, MSR1, MT1E, MT1G, MT1H, MT1M, MT1X, MUC6, MYOC, MYRIP, NDC80, NKX6-2, NOX4, NR0B2, NRG4, NUF2, OLFM4, OLFML2B, OLR1, P4HA3, PAIP2B, PBK, PBLD, PDGFRB, PDIA2, PDILT, PGA4, PGC, PIGR, PLA2G2A, PLA2G7, PLAAT2, PLAU, PLEKHS1, PMEPA1, PRC1, PRRX1, PSAPL1, PSCA, PTPRZ1, PXMP2, RAB27A, RARRES1, RCN1, RDH12, REG3A, RPRM, SALL4, SCGB2A1, SCNN1B, SCNN1G, SELENBP1, SERPINE1, SERPINH1, SFRP4, SH3GL2, SIDT2, SIGLEC11, SLC26A7, SLC28A2, SLC2A12, SLC5A5, SLC60A1, SMPD3, SNX10, SOSTDC1, SOX21, SPARC, SPP1, SPTSSB, SST, SSTR1, STIL, SULF1, SULT1B1, SULT2A1, SYTL5, TCN1, TENT5C, TFF1, TFF2, THBS2, THY1, TIMP1, TMED6, TNFAIP6, TNFRSF11B, TNFRSF17, TNFSF4, TOP2A, TPX2, TREM1, TREM2, TRIM50, TRIP13, UGT2B15, UPK1B, VCAN, VILL, VSIG1, VSIG2, VSTM2A, WNT2, ZNF385B

Column: Table_8.XLSX-Sheet1-TABLE_S8_Information_for_the_ten_candidate_hub_nodes; Table_8.XLSX-Sheet1-Unnamed_1
Caption: 1 chain (COL1A1), collagen type I alpha 2 chain (COL1A2), C-X-C motif chemokine ligand **8**  Click here for additional data file
Genes (10): CDKN3, CEP55, COL1A1, COL1A2, COL3A1, CXCL8, NDC80, TIMP1, TOP2A, TPX2

Column: Table_4.XLSX-Sheet1-Unnamed_1
Caption: datasets included in the current study was displayed in Table 1. A total of **4**  Click here for additional data file
Genes (268): AADAC, ACADL, ACER2, ADH1C, ADH7, ADHFE1, ADRB2, ADTRP, AGT, AKR1B10, AKR1B15, AKR1C1, AKR7A3, ALDH3A1, ALDH6A1, ALDOB, AMPD1, ANLN, ANXA10, APOBEC2, APOE, AQP4, ASPM, ASPN, ATP4A, ATP4B, B3GAT1, B3GNT6, BCAS1, BGN, BHLHA15, C16orf89, C6orf58, CA2, CAPN13, CAPN9, CBLIF, CCKAR, CCKBR, CCL18, CCNB1, CCNB2, CDH11, CDH3, CDK1, CDKN3, CEACAM6, CEMIP, CENPF, CEP55, CHGA, CHI3L1, CKB, CKM, CKMT2, CKS2, CLDN1, CLDN2, CLEC5A, CLIC6, COL10A1, COL11A1, COL12A1, COL1A1, COL1A2, COL3A1, COL4A1, COL5A2, COL8A1, COMP, CPB1, CPXM1, CST1, CST2, CTHRC1, CTSE, CWH43, CXCL1, CXCL10, CXCL17, CXCL8, CXCL9, CYP2C18, CYP2C19, CYP2C9, DLGAP5, DPT, DTL, DUOX1, ECT2, ENTREP1, EPN3, ESM1, ESRRG, ETNPPL, ETV4, F2RL2, FAM3B, FAP, FAR2, FBP2, FCGBP, FKBP10, FMO5, FNDC1, FUT9, GATA5, GCNT4, GHRL, GKN1, GKN2, GPER1, GPR155, GPRC5A, GRIA4, GSTA1, GSTA3, GUCA2B, HDC, HOMER2, HOXA10, HOXA13, HOXB9, HOXC10, HOXC6, HPGD, IFITM1, IGF2BP3, INHBA, IRX3, ITGBL1, JCHAIN, KCNE2, KCNJ13, KCNJ15, KCNJ16, KIF14, KIF20A, KIF4A, KLF4, KLK11, KLK6, KRT20, KRT23, LAIR2, LDHD, LIF, LIFR, LIPF, LIPG, LOX, LTF, LY6E, MAGEA6, MAL, MAMDC2, MAOA, MAP7D2, MFAP2, MMP1, MMP11, MMP12, MMP3, MMP7, MSLN, MSR1, MT1E, MT1G, MT1H, MT1M, MT1X, MUC6, MYOC, MYRIP, NDC80, NKX6-2, NOX4, NR0B2, NRG4, NUF2, OLFM4, OLFML2B, OLR1, P4HA3, PAIP2B, PBK, PBLD, PDGFRB, PDIA2, PDILT, PGA4, PGC, PIGR, PLA2G2A, PLA2G7, PLAAT2, PLAU, PLEKHS1, PMEPA1, PRC1, PRRX1, PSAPL1, PSCA, PTPRZ1, PXMP2, RAB27A, RARRES1, RCN1, RDH12, REG3A, RPRM, SALL4, SCGB2A1, SCNN1B, SCNN1G, SELENBP1, SERPINE1, SERPINH1, SFRP4, SH3GL2, SIDT2, SIGLEC11, SLC26A7, SLC28A2, SLC2A12, SLC5A5, SLC60A1, SMPD3, SNX10, SOSTDC1, SOX21, SPARC, SPP1, SPTSSB, SST, SSTR1, STIL, SULF1, SULT1B1, SULT2A1, SYTL5, TCN1, TENT5C, TFF1, TFF2, THBS2, THY1, TIMP1, TMED6, TNFAIP6, TNFRSF11B, TNFRSF17, TNFSF4, TOP2A, TPX2, TREM1, TREM2, TRIM50, TRIP13, UGT2B15, UPK1B, VCAN, VILL, VSIG1, VSIG2, VSTM2A, WNT2, ZNF385B

Column: fgene-09-00265.nxml--Gene_symbol
Caption: Table **2**  Prognostic value of the nine genes in the GC patients of the TCGA cohortCST2AADACSERPINE1COL8A1SMPD3ASPNITGBL1MAP7D2PLEKHS1
Genes (9): AADAC, ASPN, COL8A1, CST2, ITGBL1, MAP7D2, PLEKHS1, SERPINE1, SMPD3

Column: Table_2.XLSX-Sheet1-TABLE_S2_Information_for_the_DEGs_identified_by_the_integrated_analysis_of_nine_GEO_datasets_log2FC_1_P_value_0_05_and_adjust_P_value_0_05
Caption: the current study was displayed in Table 1. A total of 411 DEGs comprising **2**  Click here for additional data file
Genes (406): AADAC, ACADL, ACER2, ADAM28, ADGRG2, ADH1A, ADH1C, ADH7, ADHFE1, ADRB2, ADTRP, AEBP1, AGT, AHNAK2, AKR1B10, AKR1B15, AKR1C1, AKR7A3, ALDH1A1, ALDH3A1, ALDH6A1, ALDOB, AMPD1, ANG, ANLN, ANXA10, ANXA13, APLP1, APOBEC2, APOE, AQP4, ARL14, ARPC1B, ASPM, ASPN, ATP4A, ATP4B, AZGP1, B3GAT1, B3GNT6, B4GALNT3, BCAS1, BGN, BHLHA15, BHMT, C16orf89, C3, C6orf58, CA2, CA9, CAMK2N1, CAPN13, CAPN9, CARNS1, CCKAR, CCKBR, CCL18, CCN4, CCNB1, CCNB2, CDH11, CDH17, CDH3, CDK1, CDKN3, CEACAM6, CELA3B, CEMIP, CENPF, CEP55, CHGA, CHGB, CHI3L1, CHIA, CHRDL2, CKB, CKM, CKMT2, CKS2, CLDN1, CLDN18, CLDN2, CLDN3, CLDN4, CLDN7, CLEC5A, CLIC6, CLRN3, CNTD1, COL10A1, COL11A1, COL12A1, COL1A1, COL1A2, COL2A1, COL3A1, COL4A1, COL5A2, COL6A3, COL8A1, COMP, CPA2, CPB1, CPVL, CPXM1, CST1, CST2, CTHRC1, CTSB, CTSE, CTSK, CWH43, CXCL1, CXCL10, CXCL17, CXCL8, CXCL9, CYP2C18, CYP2C19, CYP2C9, CYP3A5, DGKD, DLGAP5, DMBT1, DNER, DPT, DSG3, DTL, DUOX1, DUOX2, ECT2, EDNRA, ELAPOR1, ENTREP1, EPN3, ERO1B, ESM1, ESRRG, ETNPPL, ETV4, F2RL2, FA2H, FAM3B, FAP, FAR2, FBN1, FBP2, FBXL13, FCER1G, FCGBP, FGA, FGG, FKBP10, FMO5, FN1, FNDC1, FOLR1, FUT9, FXYD4, GASK1B, GATA5, GC, GCNT1, GCNT4, GEM, GHRL, GKN1, GKN2, GPER1, GPNMB, GPR155, GPRC5A, GPRC5C, GPT2, GPX8, GREM1, GRIA4, GSTA1, GSTA3, GUCA2B, HAPLN1, HDC, HEPACAM2, HKDC1, HMGCS2, HOMER2, HOXA10, HOXA13, HOXB13, HOXB9, HOXC10, HOXC6, HPGD, HPN, HYAL1, IFITM1, IGF2BP3, IGFALS, IGFBP2, IGFBP7, IL1R2, IL32, INHBA, IRX2, IRX3, ISLR, ITGBL1, ITPKA, JCHAIN, KCNE2, KCNJ13, KCNJ15, KCNJ16, KCNQ1, KIF14, KIF20A, KIF4A, KLF4, KLK11, KLK6, KRT20, KRT23, KRT6B, LAIR2, LDHD, LIF, LIFR, LIPF, LIPG, LOX, LTF, LUM, LY6E, LYPD6B, MAGEA6, MAL, MAMDC2, MAOA, MAP7D2, MDK, MFAP2, MGP, MLPH, MMD, MMP1, MMP11, MMP12, MMP3, MMP7, MSLN, MSMB, MSR1, MT1E, MT1G, MT1H, MT1M, MT1X, MUC17, MUC5AC, MUC6, MUCL3, MYOC, MYRIP, NDC80, NEUROD1, NID2, NKX6-2, NOX4, NR0B2, NRG4, NUF2, OLFM4, OLFML2B, OLR1, ORM2, P4HA3, PAIP2B, PBK, PBLD, PDGFRB, PDIA2, PDILT, PGA4, PGC, PI3, PIGR, PIK3C2G, PKIB, PLA2G1B, PLA2G2A, PLA2G7, PLAAT2, PLAC8, PLAU, PLEKHS1, PLLP, PMEPA1, POPDC3, PRC1, PRRX1, PSAPL1, PSCA, PTPRZ1, PWWP3B, PXMP2, RAB26, RAB27A, RAB27B, RAB31, RARRES1, RASSF6, RCN1, RDH12, REG1A, REG3A, RPRM, S100A10, S100P, SALL4, SCGB2A1, SCGN, SCNN1B, SCNN1G, SELENBP1, SERPINA4, SERPINB5, SERPINE1, SERPINE2, SERPINF1, SERPINH1, SFRP2, SFRP4, SGK2, SH3GL2, SIDT2, SIGLEC11, SLC1A2, SLC26A7, SLC26A9, SLC28A2, SLC2A12, SLC39A5, SLC5A5, SLC60A1, SLC9A2, SMPD3, SNX10, SOSTDC1, SOX21, SPARC, SPINK1, SPOCK1, SPP1, SPTSSB, SRPX2, SST, SSTR1, ST6GALNAC1, STIL, STYK1, SULF1, SULF2, SULT1B1, SULT1C2, SULT2A1, SYTL5, TCN1, TENT5C, TFCP2L1, TFF1, TFF2, TGFBI, THBS1, THBS2, THBS4, THY1, TIMP1, TMED6, TMEM171, TMEM176A, TMPRSS2, TNFAIP6, TNFRSF11B, TNFRSF17, TNFSF4, TOP2A, TPX2, TREM1, TREM2, TRIM29, TRIM50, TRIP13, TTR, TYROBP, UGT2B15, UPK1B, VCAN, VIL1, VILL, VSIG1, VSIG2, VSTM2A, WNT2, XK, XYLT2, ZNF385B

Column: Table_7.xlsx-Sheet1-TABLE_S7_Topological_features_of_all_nodes_in_the_PPI_network_of_overlapping_DEGs
Caption: The PPI network of overlapping DEGs consisted of 1**7**  Click here for additional data file
Genes (172): AADAC, ACER2, ADH7, ADHFE1, ADRB2, AGT, AKR1B10, AKR1B15, AKR1C1, AKR7A3, ALDH3A1, ALDH6A1, ALDOB, ANLN, APOE, AQP4, ASPM, ASPN, ATP4A, ATP4B, B3GAT1, B3GNT6, BGN, CA2, CAPN9, CCKAR, CCKBR, CCNB1, CCNB2, CDH11, CDH3, CDK1, CDKN3, CENPF, CEP55, CHGA, CHI3L1, CKB, CKM, CKS2, CLEC5A, COL10A1, COL11A1, COL12A1, COL1A1, COL1A2, COL3A1, COL4A1, COL5A2, COL8A1, COMP, CPB1, CTHRC1, CTSE, CXCL1, CXCL10, CXCL8, CXCL9, CYP2C18, CYP2C19, CYP2C9, DLGAP5, DPT, DTL, ECT2, ESRRG, ETNPPL, ETV4, F2RL2, FAP, FBP2, FKBP10, FMO5, FNDC1, GCNT4, GHRL, GKN1, GKN2, GPER1, GSTA1, GSTA3, HDC, HOXC10, HOXC6, HPGD, IFITM1, IRX3, KCNJ13, KCNJ15, KCNJ16, KIF14, KIF20A, KIF4A, KLF4, KRT20, KRT23, LDHD, LIF, LIFR, LIPF, LIPG, LOX, LTF, LY6E, MAOA, MFAP2, MMP1, MMP11, MMP3, MMP7, MSLN, MSR1, MT1E, MT1G, MT1H, MT1M, MT1X, MUC6, NDC80, NKX6-2, NOX4, NR0B2, NUF2, OLR1, P4HA3, PBK, PDGFRB, PDIA2, PDILT, PGA4, PLA2G2A, PLA2G7, PLAU, PRC1, PSCA, PTPRZ1, RDH12, RPRM, SALL4, SCGB2A1, SCNN1B, SCNN1G, SERPINE1, SERPINH1, SFRP4, SH3GL2, SLC26A7, SLC5A5, SMPD3, SPARC, SPP1, SST, SSTR1, STIL, SULF1, SULT2A1, TCN1, TFF1, TFF2, THBS2, THY1, TIMP1, TNFAIP6, TNFRSF11B, TOP2A, TPX2, TREM1, TREM2, TRIP13, UGT2B15, VCAN, WNT2
